Source: Rummagene, which extracts columns of genes from supplementary tables. Genes are given as human symbols even where the study used another organism, and not in the table's order.

Genes (10): CDH1 CLDN8 DSC2 DSG2 DSP KRT20 KRT8 MYH1 PLEC TJP1
Column: mbc-35-ar139.nxml-TABLE_1-Target

Paper: PMC11617100
